Paper: PMC10974709
Gene lists read by software from the paper's tables and supplementary files (Rummagene). Names were converted to human gene symbols, whatever the organism studied; row order is not kept.

Column: CAM4-13-e6994-s003.xlsx-Transcriptional_signature-Transcription_factor
Genes (5): IRF4, NFYC, ETV7, STAT1, IRF1

Column: CAM4-13-e6994-s003.xlsx-IRF1_target_gene-Unnamed_2
Genes (134): FECH, ZBP1, TAP2, ENTPD4, KCNJ6, EPHX2, HLA-B, SH2D4A, WFDC2, TNKS, ZNF395, PARP3, STAT1, IFIT5, DCTN6, PSMB8, SBNO2, SLC11A2, EXTL3, APOL6, APOL1, BIRC3, UBE2L6, CA2, GSDMB, CCDC68, GNLY, SCN5A, LAMP3, IRF2, SLC19A3, KBTBD11, NOL4, ETV7, AGPAT5, NAV2, SLC25A28, MFHAS1, IL15RA, HLA-A, NAT1, VPS4B, BIN3, LAP3, AFP, SECTM1, PML, PCM1, ZNF273, WARS1, KCTD9, APOBEC3F, LGALS9, INTS9, ZNF85, BTN3A2, IL18, EHD4, LPIN1, HSPA4L, CXCL11, PLAAT4, APOL3, KIF13B, MTUS1, HLA-F, RNF138, SMAD2, NEDD4, PSMB9, CASP1, B2M, PMAIP1, RMC1, TLR3, PSMB10, ADNP2, PPP2R2A, CLIC5, DEXI, ISG20, CNDP2, MALT1, BTN3A3, MICB, SOCS6, GBP1, MTSS1, GZMB, GTF2E1, SP140L, IFIH1, CIITA, PSME1, TMCC1, FZD3, RNF19B, SLC39A14, TRIM38, CASP7, HLA-E, GALNT1, HLA-C, R3HCC1, SORBS3, PTK2B, TAPBPL, IRF1, MME, TXNL4A, TAPBP, TAP1, IDO1, PRKD2, UBXN8, GTF2E2, SLCO1B3, CX3CL1, TNFSF10, KBTBD2, BTBD7, NARS1, IL15, LEPROTL1, APOL2, CXCL10, NMI, ADA, REEP4, MSRA, ZNF24, PSD3, VSNL1, NDUFV2

Column: CAM4-13-e6994-s003.xlsx-STAT1_target_gene-Unnamed_2
Genes (79): SORBS3, STAT1, KBTBD11, CCDC25, APOL3, MFHAS1, SECTM1, EXTL3, APOL2, WARS1, IL15, FDXR, PTK2B, PSMB8, PPP2R2A, ZNF223, UBXN8, SLC66A2, BIRC3, TLR3, B2M, SH2D4A, FECH, ADA, GALNT1, IRF1, PCM1, NOL4, PSD3, SLC19A3, APOL6, CXCL11, EPHX2, CA2, HSPA4L, SP140L, CLIC5, VSNL1, MME, ZNF24, HLA-B, FHIP2B, SLC25A28, CASP7, XPO7, LGALS9, CIITA, LPIN1, KIF13B, GBP1, INTS9, LEPROTL1, SOCS6, EHD4, SBNO2, SCN5A, NAV2, WFDC2, GTF2E2, RNF19B, LAP3, NMI, ENTPD4, KBTBD2, MSRA, AFP, NEDD4, IDO1, HLA-C, REEP4, SLC39A14, MTUS1, ETV7, BIN3, ZNF395, CCDC68, IRF2, PMAIP1, CXCL10

Column: CAM4-13-e6994-s003.xlsx-IRF4_target_gene-Unnamed_2
Genes (68): SLC11A2, TLR3, ENTPD4, SLC19A3, PRKD2, REEP4, FECH, TAPBP, TAP2, ZNF24, ZNF395, NMI, CASP7, NEDD4, UBE2L6, PCM1, LGALS9, LAP3, CLIC5, MTSS1, KBTBD2, NAV2, IRF1, ZNF85, VSNL1, IDO1, GALNT1, PML, AGPAT5, KBTBD11, INTS9, PSD3, NOL4, SORBS3, SCN5A, XPO7, IRF2, ZBP1, CA2, IL15RA, SP140L, WARS1, SLC39A14, HLA-C, IFIT5, BIN3, AFP, BIRC3, EHD4, ADA, IFIH1, APOL3, MSRA, IL15, KCNJ6, SMAD2, CCDC68, GTF2E2, HSPA4L, ZCCHC2, SH2D4A, MME, SBNO2, TMCC1, KIF13B, TFF3, MTUS1, PPP2R2A

Column: CAM4-13-e6994-s003.xlsx-ETV7_target_gene-Unnamed_2
Genes (12): LEPROTL1, EHD4, BIN3, POLR3D, SBNO2, SORBS3, VPS4B, EXTL3, CCDC25, MSRA, PTK2B, SLC39A6

Column: CAM4-13-e6994-s003.xlsx-NFYC_target_gene-Unnamed_2
Genes (43): ZNF254, ZNF273, FDFT1, SBNO2, DEXI, XPO7, NUDT18, HLA-G, WARS1, SLC25A28, KBTBD11, GTF2E1, TMCC1, ZNF253, CXCL10, IRF2, ZNF675, ZNF85, EXTL3, NAV2, ZBP1, IL15, UBE2L6, GTF2E2, IRF1, STAT1, SMAD2, NMI, CCDC68, SLC11A2, HLA-C, HLA-A, KCTD9, NOL4, HLA-E, SLCO1B3, NAT1, HLA-F, CNDP2, VPS4B, EHD4, MME, ZCCHC2

Column: CAM4-13-e6994-s001.docx-3-Gene_symbol
Genes (186): ACOX2, TAPBPL, NOP10, INTS9, TAP1, NOL4, MALT1, EPHX2, SLC39A14, SARAF, CXCL11, PSMB10, AFP, TFF3, JADE2, PMAIP1, TMCC1, EHD4, CNOT7, GALNT1, HLA-B, TTI2, POM121L2, ZCCHC2, CUL5, GTF2E1, ZNF253, IFIT5, IL15, TRAPPC8, APOL3, NUBP1, PLAAT4, VPS4B, ELP3, CX3CL1, IDO1, ZBP1, TPGS2, TRIM38, SBNO2, PSMB8, SMAD2, HLA-C, DMTN, HSPA4L, NAT1, LPIN1, APOL2, UBE2L6, BTN3A3, ZNF85, GNLY, ZNF675, CHMP7, TLR3, ZNF395, BTN3A2, R3HCC1, PRKD2, ISG20, RNASE3, APOL1, PSME1, TAP2, ADNP2, ZNF223, TNFSF10, SECTM1, XPO7, PPP2R2A, SLC25A28, CA2, FECH, LEPROTL1, B2M, SH2D4A, MFHAS1, SOCS6, HLA-F, EXTL3, IRF2, GTF2IRD2B, STAT1, RMC1, LAP3, FDFT1, TNKS, WFDC2, NARS1, BTN3A1, PIGN, IFIH1, FDXR, CASP1, GZMB, RNF19B, NAV2, APOBEC3F, SCN5A, NEDD4, IL15RA, ETV7, FHIP2B, SLC39A6, POLR3D, CCDC68, MAK16, LAMP3, IL32, BTN2A2, ZNF254, AGPAT5, APOL6, PML, MME, NDUFV2, KIF13B, HLA-G, DNAJB6, CCDC25, SLCO1B3, CASP7, SOS2, NMI, TXNL1, KBTBD2, DEXI, HLA-E, CIITA, SCO2, MTSS1, KBTBD11, TXNL4A, MSRA, SLC66A2, VSNL1, SLC41A3, PTK2B, BTBD7, PCM1, MCPH1, LGALS9, GSDMB, PSD3, SP140L, ENTPD4, PRB1, ATP5F1A, SLC19A3, GTF2E2, SLC11A2, PSMB9, GRK1, KCNJ6, SMCHD1, REEP4, CNDP2, ZNF273, MTUS1, TAPBP, PARP3, HLA-A, TNFRSF10B, KCTD9, FZD3, MICB, WARS1, CXCL10, CLIC5, GBP1, DCTN6, IL18, NUDT18, ZNF24, ADA, IRF1, UBXN8, RBFA, BIRC3, SORBS3, GSR, RNF138, RPRD1A, BIN3, WRN

Column: CAM4-13-e6994-s001.docx-6-Gene_symbol
Genes (14): UBE2L6, GBP1, PSMB9, STAT1, GTF2E2, CXCL11, CXCL10, APOL3, PLAAT4, KCTD9, LEPROTL1, TAP1, PPP2R2A, IRF1
